Paper: PMC12616015
Gene lists read by software from the paper's tables and supplementary files (Rummagene). Names were converted to human gene symbols, whatever the organism studied; row order is not kept.

Column: main.nxml-Table_2-Gene
Genes (10): ALDH2, ATXN2, BAG3, DMPK, FHOD3, GOSR2, PTPN11, TBX5, TMEM43, TTN

Column: main.nxml-Table_3-Gene
Genes (13): ATXN2, BAG3, DMPK, ELN, FHOD3, GOSR2, MYL4, NKX2-5, PTPN11, TBX3, TBX5, TMEM43, TTN

Column: mmc2.xlsx-LV-Nearest_Gene
Genes (84): ACTN2, AGO2, AKR1A1, ALPK3, ATXN2, B3GNT7, BAG3, BAZ1A, BEND3, CACNB2, CCDC136, CCDC141, CDKN1A, CDKN2B, CENPW, CLCNKA, CSRP3, DEFB136, DERL3, DMAC2, DMRTA2, DNAJC18, EPHB1, FAM133B, FHOD3, FLNC, FNDC3B, GDF5, GJA1, GNPDA2, HAND2, HDGFL1, HLA-B, HLA-DQA2, HLA-DQB1, HLF, HSD17B12, HSPB7, ILF3, IRAK1BP1, KLHL3, LLPH, LMF1, MAP3K14, MAPT, MECOM, MITF, MLF1, MTSS1, MYH6, MYO1C, NEDD4L, NKX2-5, NPC1, PITX2, PKD1, PLN, PMAIP1, PRKCA, PROB1, PTK2, PXN, RBM20, RNF207, RPL22, RRAS2, RSPH6A, SESTD1, SH2B3, SMARCB1, SP3, SPATS2L, SRR, SSPN, STRN, SURF6, SYNPO2L, TMEM18, TTC39A, TTN, VEGFA, YWHAE, ZNF592, ZNF638

Column: mmc2.xlsx-LV-FUMA_Gene
Genes (55): ACTN2, ALDH2, BAG3, BAZ1A, BEND3, CACNB2, CCDC136, CCDC141, CDKN1A, CENPW, CLCNKA, CSRP3, DNAJC18, FDFT1, FHOD3, FNDC3B, GATAD1, HDGFL1, HLF, HSD17B12, IRAK1BP1, LMF1, MAN1A1, MAPT, MC4R, MECOM, MITF, MLF1, MYH7, MYO1C, NEDD4L, NPC1, PDK1, PKD1, PLN, PRKCA, PTK2, PXN, RBM20, REEP2, RPL22, SESTD1, SIX5, SMARCB1, SPATS2L, SSPN, STRN, SURF1, SYNPO2L, TTC39A, TTN, UQCC1, YWHAE, ZNF592, ZNF638

Column: mmc2.xlsx-RV-Nearest_Gene
Genes (41): ACLY, ADCY5, ADPRHL1, ATXN2, BAG3, CAMK2D, CCDC85C, CEP128, CHRM2, CLCNKA, DMPK, FHOD3, FILIP1L, GOSR2, HEY2, HMGA1, HSPA4, ITCH, JCAD, KCNK3, KCNQ5, KLF9, L3MBTL3, LUC7L2, MLF1, MPHOSPH9, OBSCN, OR9Q1, PALLD, PLEC, PRLR, PTPN11, RBL2, RSPH6A, SLC23A1, SLC35F1, SLC6A6, SVIL, TNKS, TPM2, TTN

Column: mmc2.xlsx-RV-FUMA_Gene
Genes (34): ABCA1, AKTIP, ALDH2, ARLN, BAG3, CAMK2D, CCNK, CDC27, CEP128, CEP85L, CHRM2, CLCNKA, CMSS1, DMPK, FANCG, FKBP7, FMC1-LUC7L2, GGT7, HEY2, HMGA1, HSPA4, JCAD, KCNK3, KHDC1L, L3MBTL3, LXN, MPHOSPH9, OBSCN, OR9Q1, PLEC, PRLR, SLC23A1, SVIL, TNKS

Column: mmc2.xlsx-LA-Nearest_Gene
Genes (14): ANKRD1, AOPEP, BEND7, CASQ2, CILP, CITED4, COL8A1, DSP, EIF2D, FBXO46, MGAT1, MYO18B, SIX5, UQCRB

Column: mmc2.xlsx-LA-FUMA_Gene
Genes (12): AOPEP, CASQ2, CILP, CITED4, DSP, DYRK3, GDF6, MGAT1, MYO18B, PCGF5, SIX5, ST3GAL6

Column: mmc2.xlsx-RA-Nearest_Gene
Genes (13): ADK, CCNL1, FOXP1, GOSR2, HDGFL1, MAP3K3, MYL4, NKX2-5, NRG1, PITPNM2, TBX3, TBX5, ZFPM2

Column: mmc2.xlsx-RA-FUMA_Gene
Genes (10): ABCB9, FOXP1, HDGFL1, MYL4, NKX2-5, NRG1, RPRML, TBX5, TIPARP, ZFPM2

Column: mmc2.xlsx-Aorta-Nearest_Gene
Genes (49): ABCC9, ACAD10, ADAMTS7, AIG1, ANGPT1, ANO1, ARHGAP22, ASB2, CBFA2T3, CCDC134, CDH13, CFDP1, EDN1, ELN, ESR1, FBLN5, FBN1, FES, FGD5, FGF9, FLNB, GATA2, GPX7, HAND2, HAS2, KALRN, KLHL38, LRRC69, LTBP4, MASP1, MLH1, NOC3L, NRBF2, OSR1, PCSK1, PI15, PLCE1, PRDM6, PRKCE, SLX4IP, SMG6, SVIL, TBX20, THSD4, TNRC6B, ULK4, USP15, WWP2, ZNF827

Column: mmc2.xlsx-Aorta-FUMA_Gene
Genes (52): ABCC9, ADAMTS7, AIG1, ALG10, ANGPT1, ARHGAP22, ASB2, ATP6V1C2, BCAR1, CD34, CDH13, CYP2D6, EDN1, ELN, ESR1, FBLN5, FBN1, FES, FLNB, GPX7, HAND2, HMCN1, KALRN, LDAH, LRRC69, LTBP4, MAN1A1, MASP1, MLH1, MRPS25, MTBP, MYOCD, NNT, NOC3L, NTAQ1, PCSK1, PLCE1, PRDM6, PRKCE, RDH14, REEP3, SEMA3E, SLC5A3, SVIL, TBX20, THSD4, TMEM167A, TNRC6B, TPTE2, ULK4, WWP2, ZNF827
